Source: Rummagene, which extracts columns of genes from supplementary tables. Genes are given as human symbols even where the study used another organism, and not in the table's order.

Genes (5): DMPK, TWNK, HTT, COL8A2, CNBP
Column: v1.xml-Table_1-Diseases

Paper: PMC6687071
